Paper: PMC5756380
Gene lists read by software from the paper's tables and supplementary files (Rummagene). Names were converted to human gene symbols, whatever the organism studied; row order is not kept.

Column: 12885_2017_Article_3907.nxml--Gene_symbol
Caption: analysis in 225 wild-type versus 37 normal samples to assess the specificity of the **1**  List of 17 upregulated KEAP1-NRF2-CUL3 axis genes identified in HNSCCAKR1B10AKR1C1AKR1C2AKR1C3G6PDGCLCGCLMGSTM3NTRK2OSGIN1RAB6BSLC7A11SPP1SRXN1TRIM16LTXNRD1UCHL1
Genes (16): AKR1B10, AKR1C1, AKR1C2, AKR1C3, G6PD, GCLC, GCLM, GSTM3, NTRK2, OSGIN1, RAB6B, SLC7A11, SPP1, SRXN1, TXNRD1, UCHL1

Column: 12885_2017_3907_MOESM1_ESM.xls-DEG-Up-Altered_Vs_Normal-Table_S1_List_of_upregulted_genes_obtained_from_the_differential_expression_of_altered_versus_normal_samples
Caption: In order to identify the genes regulated by the KEAP**1**  List of differentially expressed genes obtained from the RNA-Seq analysis of altered versus normal samples. (XLS 48 kb)
Genes (214): ABCC1, ABCC3, ABCC5, ACKR3, ADAM12, AEBP1, AKR1B10, AKR1C1, AKR1C2, AKR1C3, AMIGO2, ANO1, APOBEC3B, ARSI, ASNS, ASPN, BCAT1, BGN, BMP1, BST2, C1QTNF6, CARD11, CAV1, CBX2, CD276, CDC20, CDCA5, CDH11, CEP55, CERCAM, CES1, CFAP251, CHST2, COL12A1, COL1A1, COL1A2, COL3A1, COL4A1, COL4A2, COL4A5, COL4A6, COL5A1, COL5A2, COL5A3, COL6A1, COL6A2, COL6A3, COL7A1, COLGALT1, CTHRC1, CTSV, CXCL9, CYP4F11, DCBLD1, DHCR7, DNAH17, ECT2, EIF2AK2, EMILIN1, ENO2, EPSTI1, FADD, FADS1, FBN2, FCGR3A, FEZ1, FKBP10, FN1, FNDC1, FOXM1, FSCN1, FST, FSTL3, FTL, G6PD, GBP5, GCLC, GCLM, GPNMB, GPR161, GPX2, GREM1, GSTM2, GSTM3, H2AC18, H2BC12, HEY1, HOMER3, HTRA3, IFI27, IFI44, IFI44L, IFI6, IFIT1, IFIT2, IFIT3, IGF2BP2, IGFBP3, ISG15, ITGA5, ITGA6, ITGAM, ITGAX, KIAA1549L, KIF2C, KRT17, KYNU, LAMA3, LAMB3, LAMC2, LAMP3, LILRB4, LOXL2, LPCAT1, LRP12, LTO1, LUM, LY6K, MCM2, MDGA1, MFAP2, MICAL2, MMP1, MMP11, MMP14, MMP9, MRPS17, MSC, MYBL2, MYO1B, NAV1, NCAPH, NDRG4, NELL2, NID1, NID2, NPNT, NRCAM, NRG1, NTRK2, NUP210, OAS2, OAS3, OASL, ODC1, OLFM1, OLFML2B, OSGIN1, P3H1, P3H2, PANX2, PDPN, PFN2, PGF, PHLDB2, PLAU, PLEK2, PLK1, PLOD3, PMEPA1, POSTN, PPFIA1, PTGS2, PTHLH, PTK7, PXDN, RAB6B, RAC2, RBP1, RCN3, RSAD2, SCN9A, SDK1, SDK2, SEC61G, SERPINE1, SERPINE2, SERPINH1, SESN3, SHISA2, SLC15A3, SLC2A1, SLC7A11, SLC7A8, SNAI2, SPARC, SPP1, SRXN1, STC2, SULF1, TENM2, TFRC, TGFB1, TGFBI, THBS2, THY1, TK1, TMEM132A, TNC, TPX2, TRAM2, TSPAN18, TTYH3, TUBB3, TXNRD1, UBE2C, UBE2S, UCHL1, VAV2, VCAN, VOPP1, WARS1, XAF1, YEATS2

Column: 12885_2017_3907_MOESM1_ESM.xls-DEG-Down-Altered_Vs_Normal-Table_S1_List_of_downregulted_genes_obtained_from_the_differential_expression_of_altered_versus_normal_samples
Caption: In order to identify the genes regulated by the KEAP**1**  List of differentially expressed genes obtained from the RNA-Seq analysis of altered versus normal samples. (XLS 48 kb)
Genes (8): CAPN3, COX7A1, MMP1, REC8, RRAD, STEAP4, SUSD2, WNT10A

Column: 12885_2017_3907_MOESM2_ESM.xls-DEG-Up-Altered_Vs_Wild_type-Table_S2_List_of_upregulted_genes_obtained_from_the_differential_expression_of_altered_versus_wild_type_samples
Caption: In order to identify the genes regulated by the KEAP1-NRF**2**  List of differentially expressed genes obtained from the RNA-Seq analysis of altered versus wild-type samples. (XLS 29 kb)
Genes (23): AKR1B10, AKR1C1, AKR1C2, AKR1C3, ALDH3A1, EPHX1, G6PD, GCLC, GCLM, GSTM3, GSTM4, MAP2, NQO1, NTRK2, OSGIN1, PGD, PTGR1, RAB6B, SLC7A11, SPP1, SRXN1, TXNRD1, UCHL1

Column: 12885_2017_3907_MOESM2_ESM.xls-DEG-Down-Altered_Vs_Wild_type-Table_S2_List_of_downregulted_genes_obtained_from_the_differential_expression_of_altered_versus_wild_type_samples
Caption: In order to identify the genes regulated by the KEAP1-NRF**2**  List of differentially expressed genes obtained from the RNA-Seq analysis of altered versus wild-type samples. (XLS 29 kb)
Genes (12): ADTRP, ALOX15B, DMD, L1CAM, MMP1, MOB3B, MYOM3, PARM1, SFRP1, STEAP4, VCAM1, WNT10A

Column: 12885_2017_3907_MOESM3_ESM.xls-DEG-Altered_Vs_Wild_type-Table_S3_List_of_upregulted_genes_obtained_from_the_differential_expression_of_wild-type_versus_normal_samples
Caption: We also carried out DEG analysis in 225 wild-type versus **3**  List of differentially expressed genes obtained from the RNA-Seq analysis of wild-type versus normal samples. (XLS 49 kb)
Genes (248): ABLIM2, ACACB, ACADM, ACADSB, ACAT1, ACP3, ADPRHL1, ADSS1, AGFG2, AGL, AGR2, AIF1L, AK1, ALDH1A1, ALDH3A1, ALPK3, ANK1, ANXA1, APOD, ARHGEF10L, ASB2, ATP2A3, ATP6V1C2, B3GNT7, BICDL2, BIN1, BOC, C1orf115, C4A, CACNB1, CAP2, CAPN3, CAPN5, CAPS, CAVIN2, CCDC9B, CCL2, CD24, CEACAM1, CFD, CFL2, CHCHD10, CHPT1, CLDN4, CLEC3B, CLU, CMYA5, CNFN, COQ10A, COQ8A, COX7A1, COXFA4L3, CPT1B, CRACR2B, CRAT, CRYAB, CSRNP1, CSTA, CSTB, DEPTOR, DGAT2, DMD, DMPK, DUSP5, ECHDC2, ECM1, EGR1, EGR3, EHF, ELAPOR1, ELF3, EMP1, EPHX2, EPS8L1, ETFDH, ETV1, EXPH5, EYA2, FAR2, FAXDC2, FHL1, FHL3, FLNC, FOS, FOSB, FOXC1, FUT2, FYCO1, GADD45B, GAMT, GAS7, GATM, GBP6, GDPD3, GGTA1, GMDS, GMPR, GNE, GPD1L, GPT2, GPX3, HBA2, HID1, HOPX, HPGD, HS3ST1, HSD11B2, HSPB6, HSPB8, IKZF2, IL1RN, IL33, ITGA7, ITM2A, KAT2B, KCNK5, KRT13, LDHD, LIMCH1, LMCD1, LMO7, LPIN1, LPL, LRG1, LRRC20, LYVE1, LYZ, MANSC1, MEF2C, MFAP4, MGLL, MGP, MITF, MLPH, MPC1, MUC1, MYH11, MYL6B, MYO5C, MYOM3, NDRG2, NEB, NEXN, NFIX, NKX3-1, NPDC1, NR4A1, NR4A3, NUCB2, OBSCN, PADI2, PAX9, PCDH1, PDE4DIP, PDK4, PERM1, PFKM, PGAM2, PHYH, PITX1, PLA2G4C, PLEKHA7, PMEL, PPL, PPM1H, PPP1R12B, PRSS27, PRUNE2, PTGDS, RASD1, RCAN2, RETREG1, RNASE4, RRAD, RRAGD, RTN2, RYR1, S100A1, S100A14, S100A8, S100A9, SAA1, SASH1, SCN1B, SCNN1A, SELENBP1, SEMA6C, SERPINB1, SFRP1, SH3BGR, SH3BGRL2, SHISA4, SHROOM3, SLC12A2, SLC15A2, SLC25A23, SLC25A25, SLC25A4, SLPI, SMAGP, SNTA1, SNTB1, SOD3, SORBS1, SORBS2, SPATA18, SPINK5, SPNS2, SPRR1A, SPRR2A, SPRR3, SPTB, STAC3, STBD1, SULT2B1, SVIL, SYNGR1, SYNM, SYNPO2, TCEA3, TESC, TFCP2L1, TGFBR3, TGM1, THSD4, TLE2, TM7SF2, TMEM182, TMEM38A, TMOD1, TMT1A, TNNT1, TNXB, TP53INP2, TPM1, TPM2, TPRG1, TRIP10, TRNP1, TSPAN1, TTC9, TTN, UBL3, USP13, VSIG10L, ZBTB47, ZFP36, ZNF106
